Paper: PMC3784285
Source: Rummagene, which extracts columns of genes from supplementary tables. Genes are given as human symbols even where the study used another organism, and not in the table's order.

Column: supp_awt237_brain-2013-00189-File015.docx-0-Gen
Caption: Supplementary Data
Genes (14): F2RL2, ADRA1B, SPTBN4, BDKRB1, CALCR, KCNIP1, TBX1, CACNA1D, PTH1R, SORBS3, GRIN2A, GABBR2, TBXA2R, USH1G

Column: supp_awt237_brain-2013-00189-File016.docx-0-Gen
Caption: Supplementary Data
Genes (11): ADRA1B, USH1G, F2RL2, TBXA2R, SPTBN4, GABBR2, GRIN2A, GUSB, SORBS3, RPL38, TBP
